Source: Rummagene, which extracts columns of genes from supplementary tables. Genes are given as human symbols even where the study used another organism, and not in the table's order.

Genes (18): CEBPA, CREG1, FOS, FOSB, HCLS1, IRF8, JUNB, KLF11, KLF6, LYL1, MNDA, MXD1, NR4A2, RB1, RUNX1, RUNX3, SPI1, ZFP36
Column: supp_gks732_nar-00964-met-k-2012-File006.pdf-12-Unnamed_0
Caption: Supplementary Data

Paper: PMC3505982
